Gene lists read by software from the paper's tables and supplementary files (Rummagene). Names were converted to human gene symbols, whatever the organism studied; row order is not kept.

Genes (5): CD86 MRC1 CD80 CD209 CD40
Column: fimmu-08-00888.nxml--Unnamed_0
Caption: markers was also assessed on isolated primary HBCs by flow cytometry. FACS revealed that CD16**3**  Flow cytometry analysis of M1 and M2 population markers in control and gestational diabetes mellitus (GDM) Hofbauer cellM2CD206CD209M1CD11cCD11b/CD11c ratioCD80CD86CD40

Paper: PMC5534476
